Paper: PMC9010212
Source: Rummagene, which extracts columns of genes from supplementary tables. Genes are given as human symbols even where the study used another organism, and not in the table's order.

Column: ABB2022-5080191.nxml--Gene_names
Caption: as core genes (IL-6, TNF, TP53, IL1B, CASP3, JUN, PPARG, MAPK3, EGFR, and PTGS2) **Table 6**  CytoHubba key genes screenedMCCIL-6TNFTP53IL1BCASP3JUNPPARGMAPK3EGFRPTGS2
Genes (156): IL2 CYCS CYP19A1 ACACA JUN CXCL10 OLR1 ADRB1 IFNG NOS2 UGT1A1 PRKCB CCND1 IL10 MT-ND6 KCNMA1 LDLR JAK2 HTR2C IL4 CTNNB1 TP53 SLC2A4 SLPI PDE4D MPO CTSD CASP3 PLAT PIK3CG APOB HK2 MGAM PTEN CD14 CAV1 NOS3 IL6 NQO1 CASP8 ODC1 MMP2 VCAM1 ESR1 DRD2 PON1 F7 CHEK2 HTR2A DPP4 CASP9 IKBKB ADRA2A CDK4 MAPK3 F2 HTR3A CLDN4 NFE2L2 NR3C2 PPARG F3 AKR1B1 DRD4 MAPK14 FASLG CYP2E1 ADIPOQ HMGCR IL1B PLAU PARP1 STAT3 MAPK10 CAT PTPN1 CYP2C9 PTGS2 FN1 ACHE CD40LG RELA SOD1 PPARD SLC2A1 SIRT1 IL1A ICAM1 NCF1 AHR CCL2 BAX SREBF1 MTTP OPRM1 PTGS1 KDR CRP SOAT1 MMP1 AKT1 SPP1 MMP3 ERBB2 IGF2 NFKBIA PRKCA HIF1A XDH GSTM1 CYP1A1 ALOX5 BAD IGFBP3 ADRB2 CDK1 STAT1 TNF GSR HSD11B2 HSPB1 RB1 MMP9 HSP90AA1 FOS TGFB1 ERBB3 BCL2 RUNX2 GSK3B PPARA FASN RAF1 PRKCD CXCL8 INSR CYP3A4 BIRC5 MYC HMOX1 ADRA2B MAPK1 PRSS1 CDK2 SERPINE1 THBD SELE ESR2 MAPK8 SLC6A4 AR EGFR CDKN1A PRKACA HSPA5 GJA1

Column: ABB2022-5080191.nxml--Gene_symbol
Caption: as core genes (IL-6, TNF, TP53, IL1B, CASP3, JUN, PPARG, MAPK3, EGFR, and PTGS2) **Table 6**  CytoHubba key genes screenedMCCIL-6TNFTP53IL1BCASP3JUNPPARGMAPK3EGFRPTGS2
Genes (11): JUN TNF IL1B TP53 MCC PTGS2 IL6 PPARG EGFR CASP3 MAPK3
